Paper: PMC8748218
Gene lists read by software from the paper's tables and supplementary files (Rummagene). Names were converted to human gene symbols, whatever the organism studied; row order is not kept.

Column: CAS-113-297.nxml--Gene
Caption: CN analysis was conducted using digitalMLPA on 60 ccRCCs, including **3**  The average CN ratios of 11 target genes, and chromosome X and Y in 60 ccRCCsR01VHLSETD2SMARCC1BAP1PBRM1ELOCCDKN2ACDKN2BHIF1ATP53HCFC1chr Xchr YCN alterations a
Genes (11): BAP1, CDKN2A, CDKN2B, ELOC, HCFC1, HIF1A, PBRM1, SETD2, SMARCC1, TP53, VHL

Column: CAS-113-297-s001.xlsx-Table_S1-Unnamed_1
Caption: cancer and were used as reference probes for data normalization (Figure 1B and Table **S1**)  Table S1‐S3  Click here for additional data file
Genes (235): ABCA13, ABHD12, ACAP2, ACOT9, ACSS2, ADCY1, ADD1, ADSS2, AEBP2, ALDOB, ANKRD11, ANO5, ANOS1, ARHGAP22, ARHGEF7, ARHGEF9, BAP1, BEST1, BNC2, BRD1, CACNA2D4, CAPN10, CCDC57, CDC34, CDCA2, CDKN2A, CDKN2B, CECR2, CFAP74, CHD7, CHD8, CHGA, CHSY1, CLIC2, CLN8, CLSTN2, CNTN3, COA8, COL19A1, COL23A1, COLEC11, CPNE3, CPOX, CPPED1, CSNK1D, CTDP1, CYP4V2, DCAF10, DDHD1, DEAF1, DECR2, DESI2, DICER1, DIO2, DIP2C, DLK1, DNAAF3, DNAAF5, DNAH5, DOCK8, DRC4, DUS2, DYNC1H1, DYNC2I1, ECI2, EDEM2, EHMT1, ELOC, ERMARD, FAR2, FBLN5, FBXO10, FBXO25, FGD1, FKRP, FOXN3, FREM1, GAB4, GABRB3, GALC, GALNT17, GALNT9, GCDH, GFRA2, GLDC, GMIP, GNAL, GNL3, GRIN1, GRK1, GSR, HCFC1, HIF1A, HIRIP3, HSPA13, HTR1F, IFRD1, IFT140, IL31RA, INPP5A, IRX4, ITGA8, ITSN1, KAT6B, KATNAL1, KCNIP4, KCNT2, KDM5D, KIF1A, KNDC1, LAMA2, LANCL2, LETM1, LIPG, LONP2, LOXHD1, LPIN2, MAN1A2, MAPK9, MARCHF8, MED13, MIER3, MTA1, MTMR2, MYOT, NCAPD3, NCOR1, NEDD1, NEK10, NELL2, NF2, NMT2, NPC1, NPC2, NPR3, NR1D2, NSUN2, NTM, NUP210L, NXF3, NXN, OSBPL2, OSBPL9, PBRM1, PCDH11Y, PDE9A, PFKP, PGAM5, PIK3R6, PLCB4, PLEC, PLPP2, PLPP3, PNPLA8, PRIM2, PROM2, PSMD11, PWP2, RADIL, RAI1, RAPGEF5, RBM33, RBPMS, REEP1, RIC8A, RIMS1, RIN2, RMDN1, RPRD2, RPS4Y2, RSPO4, RUBCN, SAMD4A, SCN1A, SERPINA1, SERPINB6, SETD2, SETD3, SFI1, SLC12A4, SLC13A3, SLC17A8, SLC27A5, SLC39A4, SLC7A9, SLC9A9, SMARCC1, SMOC2, SPAG17, SPAST, SPIRE1, STAU1, STK31, STX10, SUMF1, SYNE3, TBL1Y, TCL1A, TECRL, TGM6, TM2D3, TMEM18, TMEM240, TMLHE, TMTC1, TP53, TRAF3, TRIML1, TRMT6, TRMU, TRNT1, TRPM3, TSPEAR, TTC23L, TTC29, TTC7B, TXNDC11, TXNL4A, UBE2O, UCKL1, UGT2A1, USP3, USP43, USP9Y, VHL, VPS13C, VPS36, VPS53, WDR20, WNK1, ZDHHC15, ZFP57, ZMAT5, ZNF25, ZNF827
